Gene lists read by software from the paper's tables and supplementary files (Rummagene). Names were converted to human gene symbols, whatever the organism studied; row order is not kept.

Genes (6): BRCA1, CHEK1, CHEK2, ERCC1, MSH2, TP53
Column: mmc1.docx-0-DDR_related_molecule_indepedent_of_their_status

Paper: PMC12830311
